Source: Rummagene, which extracts columns of genes from supplementary tables. Genes are given as human symbols even where the study used another organism, and not in the table's order.

Genes (8): WNT2, FZD1, SPP1, BGLAP, DMP1, ALPL, SIX2, ASH2L
Column: 13072_2026_690_MOESM2_ESM.docx-3-Antibodies_Name

Paper: PMC13685272
